Paper: PMC3044675
Gene lists read by software from the paper's tables and supplementary files (Rummagene). Names were converted to human gene symbols, whatever the organism studied; row order is not kept.

Column: 1471-2156-12-24-S1.XLS-primers_for_SNPs_identification-Table_S1_primers_for_SNPs_identification
Caption: candidate genes. All exons, 5' promoter region and part of introns of ESR2, BDNF, DRD**1**  Additional file 1sequences and assay conditions of primers for SNPs identification and genotyping  Click here for file
Genes (6): OXTR, SLC1A2, BDNF, GABRA6, DRD1, ESR2
